Gene lists read by software from the paper's tables and supplementary files (Rummagene). Names were converted to human gene symbols, whatever the organism studied; row order is not kept.

Genes (5): C2, CD1A, SLC25A5, C3, CD4
Column: 41598_2018_Article_24516.nxml--Mice_Identifier

Paper: PMC5919906
